Paper: PMC4113682
Source: Rummagene, which extracts columns of genes from supplementary tables. Genes are given as human symbols even where the study used another organism, and not in the table's order.

Column: 10555_2013_9470_MOESM4_ESM.xlsx-Foglio1-disp_id
Caption: a set of microarray data of the GeneSapiens database containing 147 normal prostate and 3**2**  Expression of prostate cancer markers in healthy and tumoral prostate tissue (XLSX 56 kb)
Genes (281): GLO1, TMPRSS2, SOX2, KRT7, NDRG1, MKI67, KLK9, CCNG2, SPINT1, SOX9, LGALS3, ACP5, CSF1, S100A9, SMAD4, SARDH, ADAM2, CLDN3, E2F1, KLK7, ZNF132, NFKB1, MGMT, NKX3-1, ERG, DVL1, DPP4, CDK7, TACC1, GUCY1A1, KLK2, IL11, ADAM15, HIP1, RAMP1, CXCR6, NKX2-5, PRKCE, SPA17, ALOX15, SMAD2, DPYS, TNFRSF25, SHBG, CD44, NPR1, PSCA, KCNMA1, PTX3, HPN, MYC, MICAL2, IL6, KRT19, TIMP2, ILK, VEGFD, PECAM1, EFS, ITGA2B, KDR, HMOX1, ANXA7, SERPINA5, MUC1, CHEK2, ABCA5, CD34, FBP1, BUB1B, HK2, PITX2, SPP1, STAG1, PGC, PSMD9, PPP1CA, ELOVL5, BAP1, SDC2, HOXB13, DHCR24, CXCL12, CD151, CDKN2A, COL1A1, CD8A, FRZB, ALCAM, MYH6, BSG, HYAL1, ID1, KLF6, TGFB2, PSIP1, MT1G, MCM2, FEN1, GSTP1, NCAM2, ARHGAP45, ENG, HSD17B3, TFF3, ZEB1, TIMP1, ABCC4, MSH2, PTGS2, KPNA2, MTA1, MARCKSL1, ATM, GLI2, CCND2, MCM7, CSTA, MAPK1, TGFB1, NEDD4L, PLA2G2A, CRISP3, SSBP2, APEX1, POSTN, EIF4EBP1, PTEN, MMP9, PLAUR, MMP13, PDIA3, SDC1, AZGP1, PIN1, PSMA7, PGK1, TEAD1, STAT6, RPL19, VEGFA, PSMC4, NOTCH3, LETMD1, EBAG9, ANXA3, SHH, SPINK1, KLK11, CSF2, BAG1, CDKN1A, BMX, PRKACA, SMARCC1, HIF1A, SCN8A, SYP, KLK6, ANXA2, PTCH1, FST, S100A8, CLSTN1, SARAF, PRSS8, SMO, NCOA3, DKK1, CYP17A1, BRCA2, SERPINF1, KNG1, ETV1, PDGFRB, CAV1, EZH2, CD14, RASSF1, ITGA3, MVD, CYP11A1, CSNK2A1, SND1, SMURF2, EGFR, MT2A, BID, PTOV1, AR, AGR2, CGA, PPP2CB, IGF2BP3, PLAU, ENO2, FASN, HTR3A, KRT5, THBS1, PDLIM4, PSAP, CHIT1, CLDN4, KLK1, TIMP4, FGFR1, EP300, SPOCK2, GLI1, KLK3, KLK13, SLIT2, CYP1B1, YWHAQ, SCGN, MIF, BRCA1, MMP7, FSCN1, CSF1R, HSPA5, B2M, RDH11, CHI3L1, ADAM9, BIRC5, SHC1, CCNA1, PRDX4, CHGA, GNMT, SIM2, APC, ARF4, TRPV6, WT1, AKAP12, IGFBP2, GRP, FOLH1, ANXA1, RARB, SNCG, AMACR, FLNC, FKBP4, CD3G, MMP2, FLT4, ALDH1A1, CBL, SMAD3, TERT, TNFRSF1A, SERPINF2, UCHL1, RND3, PSMB5, RAD23B, SNAI2, GCK, ANGPT2, CXCL8, IGFBP3, TP53, ADAM8, IL6R, VEGFC, HGF, TNFRSF11B, MSMB, BMP6, GAD1, RASSF2, BCL2, CSTB, GJA1, MAP3K5, CTNNB1, PIM1

Column: 10555_2013_9470_MOESM4_ESM.xlsx-Foglio1-ensg
Caption: a set of microarray data of the GeneSapiens database containing 147 normal prostate and 3**2**  Expression of prostate cancer markers in healthy and tumoral prostate tissue (XLSX 56 kb)
Genes (284): BUB1B, PSMB5, GSTP1, CD34, PRKACA, PIN1, SDC2, TIMP1, SARAF, CYP11A1, GNMT, BMP6, EBAG9, LETMD1, HSD17B3, SMAD2, GAD1, KDR, AZGP1, PPP2CB, KRT5, IGFBP2, FASN, S100A8, NKX2-5, HTR3A, S100A9, RND3, ANXA3, CSTB, DHCR24, TIMP2, SSBP2, KPNA2, KLK6, PTEN, PDIA3, MCM2, APEX1, PTGS2, ALCAM, KNG1, ID1, FLT4, EGFR, ILK, SARDH, ADAM2, MVD, EN2, SPA17, TMEM243, IL6R, ADAM15, CBL, SOX2, CD3G, MUC1, FRZB, CCNG2, SDC1, VEGFD, CSF2, CTNNB1, ALOX15, IL11, TFF3, LGALS3, MSH2, FGFR1, PTX3, IGF2BP3, CLDN3, SHH, CSNK2A1, NKX3-1, KLK7, B2M, HPN, ITGA3, MGMT, SPP1, PIM1, PSIP1, TNFRSF11B, CSF1, MAPK1, AGR2, IL6, AKAP12, MYH6, FLNC, E2F1, SMURF2, PITX2, PRSS8, GLI1, CSTA, CDKN2A, CDK7, ANXA1, KLK2, BRCA1, RAD23B, RASSF1, SNCG, CYP17A1, KLK8, UCHL1, BSG, PSMD9, GJA1, THBS1, HGF, ALDH1A1, ACP5, MT2A, SERPINF1, TIMP4, PGC, MMP7, NDRG1, PLEKHG5, MCM7, WT1, SNAI2, MMP9, EZH2, TEAD1, BIRC5, HYAL1, ZEB1, SPINT1, DPP4, CHEK2, PSMA7, LRIG1, KLK3, SMAD3, DVL1, CD8A, PPP1CA, EFS, NOTCH3, MMP13, TNFRSF1A, FST, ABCC4, STAG1, CCND2, SYP, SMARCC1, NCOA3, CRISP3, KCNMA1, GRP, CHI3L1, RPL19, PTCH1, NPR1, KLF6, RAMP1, MKI67, PLAU, CAV1, AR, PLA2G2A, GLI2, ERG, RASSF2, ABCA5, ENO2, ENG, ADAM9, SERPINA5, KLK13, FOLH1, BAP1, TACC1, NFKB1, TGFB2, GUCY1A1, HMOX1, IGFBP3, NEDD4L, KLK10, BRCA2, PSMC4, RARB, FEN1, EIF4EBP1, ARHGAP45, BCL2, CLDN4, HK2, STAT6, KRT19, PDGFRB, ZNF132, ATM, MAP3K5, COL1A1, SCN8A, PSCA, MARCKSL1, SLIT2, CCNA1, GLO1, GCK, POSTN, SHBG, PGK1, SERPINF2, C1QTNF3, DPYS, KLK11, TRPV6, VEGFC, CLSTN1, VEGFA, CD151, HIP1, FBP1, TP53, BID, NCAM2, BMX, DKK1, SMAD4, ELOVL5, HOXB13, APC, SHC1, KLK1, CD14, EP300, CCN1, PLAUR, SND1, ANXA2, TERT, HSPA5, ADAM8, TMPRSS2, ITGA2B, ANXA7, MT1G, CYP1B1, MMP2, PRDX4, YWHAQ, BAG1, CXCL8, MYC, CD44, SIM2, FSCN1, PTOV1, SMO, PRKCE, CDKN1A, CHGA, SPOCK2, MICAL2, SPINK1, KRT7, CGA, ANGPT2, HIF1A, CXCR6, CSF1R, MTA1, FKBP4, SCGN, MOK, RDH11, ARF4, SOX9, CXCL12, TGFB1, ETV1, PSAP, CHIT1, PDLIM4

Column: 10555_2013_Article_9470.nxml--Cox_multivariate_model_of_prognostic_markers_for_prostate_cancer
Caption: transporter with unknown substrate and function (ABCA5) [50], the engrailed homeobox gene 2 (EN2) [5**1**]  Description of the multivariate model of prognostic prostate cancer biomarkersLowerABCA5EN2HSD17B3NKX3-1STAT6E2F1FOLH1PSMA7TOP2A
Genes (9): ABCA5, FOLH1, TOP2A, HSD17B3, EN2, E2F1, STAT6, NKX3-1, PSMA7
